Paper: PMC12790727
Source: Rummagene, which extracts columns of genes from supplementary tables. Genes are given as human symbols even where the study used another organism, and not in the table's order.

Column: mmc1.pdf-3-SOX2; mmc5.pdf-103-SOX2
Genes (14): CXCR4, EOMES, FOXA2, GAPDH, GATA4, GATA6, ISL1, MEF2C, MIXL1, NKX6-1, PDX1, SOX17, TBXT, TNNT2
